Paper: PMC8856992
Source: Rummagene, which extracts columns of genes from supplementary tables. Genes are given as human symbols even where the study used another organism, and not in the table's order.

Column: main.nxml--Gene_list; main.nxml--Gene; mmc2.xlsx-List1-Gene; mmc1.xlsx-List1-Gene
Caption: both worldwide and European (non-Finnish) gnomAD population, and the in-house database are shown in **Table 2**  Lifetime risk of 13 autosomal recessive NBIA disorders (including 95% confidence intervals)PLA2G6PANK2COASYATP13A2CPAP4M1FA2HCRATSCP2C19orf12DCAF17GTPBP2REPS1
Genes (13): ATP13A2, CRAT, COASY, C19orf12, REPS1, FA2H, CP, AP4M1, DCAF17, PANK2, GTPBP2, PLA2G6, SCP2
